Paper: PMC6721600
Source: Rummagene, which extracts columns of genes from supplementary tables. Genes are given as human symbols even where the study used another organism, and not in the table's order.

Column: cancers-11-01194.nxml--Sample_Protein_Members
Genes (11): HSPA1B, HSPD1, HSPA5, HSPA9, HYOU1, HSPE1, HSP90AA1, HSPA8, HSPA1A, HSPB1, DNAJA3
